Paper: PMC10861553 (part 2 of 2)
Gene lists read by software from the paper's tables and supplementary files (Rummagene). Names were converted to human gene symbols, whatever the organism studied; row order is not kept.

Column: 42003_2024_5840_MOESM9_ESM.xlsx-All_genes_cluster_annotation-Gene_Symbol
Genes (2054): A2ML1, A4GALT, AACS, ABCA1, ABCA12, ABCA13, ABCA3, ABCA5, ABCC1, ABCC3, ABHD11, ABHD12B, ABHD17C, ABHD2, ABHD4, ABI3BP, ABLIM1, ABO, ACACA, ACACB, ACAT2, ACBD5, ACE2, ACER2, ACKR4, ACP1, ACSL3, ACSS1, ACTMAP, ADA, ADA2, ADAM15, ADAM8, ADAMTS1, ADAMTSL3, ADGB, ADGRE5, ADGRF1, ADGRF4, ADGRG6, ADH1C, ADORA2B, ADRB2, AFDN, AGBL2, AGBL4, AGBL5, AGR3, AJUBA, AK3, AK7, AK8, AK9, AKAP14, AKAP6, AKIP1, AKIRIN2, AKNA, AKR1B10, ALDH1A1, ALDH1B1, ALDH2, ALDH3B1, ALG3, ALG8, ALMS1, ALOX15, ALOX15B, ALOX5, AMD1, AMDHD2, AMIGO1, AMOT, ANK1, ANKDD1B, ANKFN1, ANKMY1, ANKRD22, ANKRD29, ANKRD36C, ANKRD37, ANKRD42, ANKRD44, ANKRD45, ANKRD66, ANKUB1, ANO1, ANO4, ANOS1, ANP32B, ANTXR1, ANXA10, APCDD1, APEX2, APOBEC3G, APOBEC4, APOD, AQP5, ARG2, ARHGAP18, ARHGAP21, ARHGAP42, ARHGEF26, ARHGEF4, ARHGEF6, ARID1B, ARK2C, ARL14, ARL2BP, ARL4C, ARL4D, ARL5B, ARMC3, ARMC9, ARMCX1, ARMCX2, ARMH1, ARPC1A, ARRDC4, ARSB, ARSG, ARSJ, ASAP1, ASCC3, ASCL1, ATF4, ATF7IP2, ATG4B, ATG9A, ATN1, ATOSB, ATP10B, ATP1B3, ATP2A3, ATP5F1D, ATP6V0A4, ATP9A, ATXN7L3, AVPI1, AXIN1, AXIN2, AZGP1, AZIN1, B2M, B3GNT7, B4GALT1, B9D1, B9D2, BAIAP3, BAK1, BARX2, BAX, BBOF1, BBOX1, BBS1, BBS12, BBS5, BBS9, BCAP29, BCAS3, BCAT2, BCL11B, BCL2, BCL2A1, BCL9L, BCO2, BCORL1, BDKRB1, BFSP1, BICC1, BICD2, BIK, BMAL2, BMERB1, BMP1, BMP3, BMP4, BMP7, BNC1, BNIP3, BOP1, BPIFA1, BPIFA2, BRD3OS, BST1, BTC, BTG3, BTG4, BYSL, BZW2, C10orf143, C10orf95, C11orf16, C11orf24, C11orf71, C11orf97, C14orf132, C16orf46, C16orf89, C18orf54, C1orf141, C1orf87, C20orf96, C22orf15, C22orf23, C2CD2L, C2CD3, C2orf81, C5AR1, C5orf15, C6, C6orf118, C7orf57, C8orf34, C9orf152, C9orf72, CA12, CA2, CA9, CABCOCO1, CACHD1, CACNB1, CACNG4, CACNG6, CALB1, CALCRL, CALHM2, CALML4, CAMK1D, CAMK2G, CAPN13, CAPN5, CAPN8, CAPN9, CAPNS2, CAPS, CAPS2, CAPSL, CARD19, CAT, CATSPERB, CAV1, CAVIN1, CBLC, CBLN3, CBX6, CBY1, CC2D2A, CCDC121, CCDC13, CCDC146, CCDC148, CCDC157, CCDC160, CCDC17, CCDC170, CCDC190, CCDC191, CCDC28A, CCDC30, CCDC33, CCDC40, CCDC60, CCDC66, CCDC78, CCDC8, CCDC81, CCDC89, CCNA1, CCND1, CCNE1, CCNI, CCNJ, CCNO, CCP110, CD164L2, CD38, CD4, CD44, CD47, CD58, CD74, CDA, CDC14A, CDC20B, CDC25B, CDC37L1, CDC42EP1, CDC42EP2, CDC6, CDCA4, CDCA7, CDCP1, CDH13, CDH2, CDH26, CDH3, CDHR3, CDHR4, CDK18, CDK2, CDK20, CDKL1, CDKL2, CDKN2A, CDS1, CDV3, CEACAM19, CEBPB, CEBPD, CEBPG, CEL, CELF2, CEMIP2, CEP126, CEP162, CEP19, CEP41, CEP83, CEP85, CEP97, CERKL, CERS4, CES4A, CETN2, CFAP100, CFAP107, CFAP119, CFAP126, CFAP141, CFAP144, CFAP157, CFAP161, CFAP184, CFAP206, CFAP221, CFAP251, CFAP263, CFAP276, CFAP298, CFAP300, CFAP36, CFAP418, CFAP43, CFAP44, CFAP45, CFAP46, CFAP47, CFAP52, CFAP53, CFAP54, CFAP57, CFAP58, CFAP65, CFAP69, CFAP70, CFAP73, CFAP74, CFAP77, CFAP90, CFAP91, CFAP95, CFAP96, CFDP1, CFI, CH25H, CHCHD10, CHEK1, CHKA, CHMP2A, CHP2, CHRNA7, CHST3, CHST4, CHST6, CHST9, CIB1, CIB2, CIBAR2, CIITA, CILK1, CIMAP1B, CIMAP3, CIMIP1, CIMIP2B, CIMIP5, CIMIP6, CIRBP, CKAP4, CKMT1A, CLBA1, CLCA2, CLCA4, CLCF1, CLDN10, CLDN16, CLDN23, CLDN3, CLDN9, CLIC3, CLIC5, CLMB, CLMN, CLMP, CLTRN, CLXN, CMC2, CMPK2, CMTM3, CNGA4, CNN1, CNNM2, CNTRL, COA7, COL21A1, COL7A1, COMP, COQ4, CORO1A, CORO2A, CORO2B, COX6B1, COX6B2, COX7A1, COX8A, CPD, CPEB2, CPLANE2, CPNE2, CRACDL, CREB3L1, CREBRF, CREM, CRISPLD1, CRY2, CRYBG2, CRYZ, CS, CSE1L, CSPP1, CST6, CSTA, CTC1, CTF1, CTPS1, CTSO, CTSS, CTXN1, CWH43, CX3CL1, CXCL13, CXCL14, CXCL2, CXCL6, CXCL8, CXXC5, CYB561A3, CYB5D1, CYB5D2, CYB5R2, CYGB, CYP26A1, CYP27A1, CYP27B1, CYP2A13, CYP2B6, CYP2C18, CYP2F1, CYP2U1, CYP4F12, CYP4F3, CYP4X1, CYP4Z1, CYRIB, DAGLA, DAPK1, DAW1, DCAKD, DCDC1, DCDC2, DCDC2B, DDAH1, DDIT4, DDIT4L, DDO, DDX10, DDX21, DDX39A, DEGS2, DENND2B, DENND6B, DEPTOR, DESI1, DEUP1, DGKA, DHCR7, DHRS1, DHRS13, DHRS9, DHX15, DHX33, DHX40, DIO1, DIP2C, DIS3, DIXDC1, DLD, DLEC1, DMBT1, DMD, DMWD, DNAAF1, DNAAF11, DNAAF3, DNAAF6, DNAAF8, DNAH1, DNAH10, DNAH11, DNAH12, DNAH2, DNAH3, DNAH5, DNAH6, DNAH7, DNAH9, DNAI1, DNAI2, DNAI3, DNAI4, DNAI7, DNAJA4, DNAJB13, DNAJB5, DNAJC16, DNAJC3, DNAL1, DNALI1, DNER, DNPH1, DNTTIP1, DOC2A, DOCK8, DPP9, DPYSL2, DPYSL3, DQX1, DRAP1, DRC1, DRC11, DRC2, DRC3, DRC4, DRC5, DRC7, DRC8, DRC9, DTD1, DTHD1, DTL, DTNA, DTWD2, DTX4, DUS2, DUSP14, DUSP18, DUSP19, DUSP4, DUSP6, DUSP7, DYDC2, DYNC2H1, DYNC2I2, DYNC2LI1, DYNLRB2, DYNLT4, DYNLT5, DYRK1B, DZANK1, DZIP3, E2F3, EBP, ECE1, ECH1, ECHDC3, ECM1, ECT2, ECT2L, EDA2R, EDEM1, EDIL3, EDN1, EDNRA, EEIG1, EEPD1, EFCAB10, EFCAB12, EFCAB6, EFCAB7, EFHB, EFHC2, EFHD2, EFNA3, EFNA4, EFNB1, EFS, EGFL6, EGFR, EGR1, EHBP1, EIF2A, EIF2S3, EIF4G1, EIF5B, ELAPOR1, ELF1, ELL, ELOVL6, EML1, EML6, EMP1, EMP3, ENKD1, ENKUR, ENO1, ENO4, ENPP4, ENPP5, ENTPD4, ENTREP3, EPB41L2, EPC2, EPCAM, EPGN, EPHA1, EPHA2, EPHA4, EPHX3, ERBB3, ERBB4, EREG, ERICH2, ERICH3, ERICH5, ERLIN2, ERLN, ERN2, ESRP1, ESRP2, ESRRG, ETHE1, ETV4, EXOC2, EXOSC8, EXPH5, EZH1, F2R, F8, FAABTP, FADS1, FADS2, FAH, FAM13B, FAM151B, FAM161B, FAM171A1, FAM171B, FAM20A, FAM216B, FAM221A, FAM227A, FAM227B, FAM229B, FAM3D, FAM43A, FAM81A, FAM81B, FANCE, FANCF, FANCI, FANK1, FARSB, FASN, FAXC, FBLN2, FBP1, FBXL13, FBXL2, FBXO15, FBXO32, FBXO36, FBXO45, FBXW9, FCF1, FCGRT, FCMR, FDPS, FER1L6, FERMT1, FEZ1, FGD1, FGF11, FGFBP1, FGFR3, FGGY, FHAD1, FHL2, FHL3, FHOD3, FILIP1, FKBP10, FLACC1, FLI1, FLRT3, FMNL2, FMO4, FMR1, FN1, FNDC10, FNDC11, FNDC4, FOLR1, FOSB, FOSL1, FOXD2, FOXE1, FOXI1, FOXJ1, FOXM1, FOXN2, FRK, FRMD4B, FRMD6, FRRS1, FRY, FSCN1, FSIP1, FST, FTSJ1, FUBP3, FUT1, FUT2, FUZ, FYB2, G0S2, GAL3ST2, GALC, GALE, GALM, GALNT12, GALNT14, GAS1, GAS2L2, GAS7, GATA3, GATA6, GATM, GBP3, GBP4, GCC2, GCNT1, GCNT3, GDAP1L1, GEMIN4, GET3, GGT7, GINS1, GJA3, GJB1, GJB2, GJB3, GJB5, GJB6, GJC1, GLB1L, GLB1L2, GLI3, GLIPR2, GLIS2, GLTP, GLYATL2, GMDS, GMEB1, GMPS, GNA14, GNG4, GNPNAT1, GOLIM4, GOLM1, GOLM2, GOLPH3L, GON7, GOT1, GPC4, GPR153, GPR162, GPR180, GPR68, GPRC5B, GPSM2, GPT2, GPX7, GRAMD1A, GRAMD1C, GRIK2, GRIN3B, GRP, GSDMB, GSDMC, GSDME, GSTA1, GSTA2, GSTCD, GSTT1, GUCY1A1, GUCY1B1, GXYLT2, GYS1, GYS2, H2AZ1, H2BC12, H3C10, HACD4, HADHA, HAGH, HAPLN3, HARS1, HAS3, HBEGF, HDAC7, HDHD2, HEATR3, HECW2, HEG1, HENMT1, HEPACAM2, HEPHL1, HERC6, HES2, HES6, HEXIM1, HEY2, HHLA2, HIF1A, HIGD1A, HIP1, HLA-DQB1, HMBS, HMGA1, HMGA2, HMGCR, HMGCS1, HMGN2, HMGN3, HNF4G, HOATZ, HOMER3, HOXA1, HOXA4, HOXA5, HOXB13, HPGD, HS3ST6, HSD17B1, HSD17B11, HSD17B13, HSD17B14, HSD17B3, HSPA12A, HSPA4L, HSPA9, HSPBP1, HSPG2, HTRA1, HYAL1, HYCC1, HYDIN, IBTK, ICA1L, IDH2, IDNK, IFI6, IFIT3, IFITM10, IFITM2, IFITM3, IFNGR2, IFT122, IFT172, IFT22, IFT27, IFT38, IFT43, IFT46, IFT52, IFT54, IFT56, IFT57, IFT70A, IFT74, IFT81, IFT88, IFTAP, IGFBP2, IGFBP5, IGFBP7, IGSF11, IGSF3, IL1A, IL1B, IL33R, IL37, IL4R, IL5RA, IL6R, IL7, ILDR1, ILKAP, IMPA1, INA, INF2, ING3, INHBA, INPP4B, INPP5D, INPP5F, INSIG1, INSR, INVS, IPMK, IPO9, IQCB1, IQCC, IQCH, IQCK, IQGAP2, IQUB, IRAK2, IRAK3, IRF1, IRF2BP2, IRX1, ITGA3, ITGA5, ITGA6, ITGB3, ITM2C, ITPRIPL1, JADE2, JHY, JMJD6, JUNB, KANK4, KANSL1L, KATNAL2, KATNB1, KATNIP, KBTBD4, KCNH3, KCNJ15, KCNK5, KCNK6, KCNN4, KCNQ1, KCTD12, KCTD15, KCTD5, KCTD9, KDM1B, KDR, KHNYN, KIAA0040, KIAA0319, KIAA0825, KIAA1191, KIAA2012, KIF19, KIF24, KIF27, KIF3B, KIF9, KIRREL1, KIT, KL, KLC1, KLF10, KLF11, KLF12, KLF7, KLF8, KLF9, KLHDC7B, KLHDC9, KLHL24, KLHL3, KLHL32, KLHL6, KLK10, KLK5, KLK7, KLK8, KLLN, KMO, KNDC1, KPNA2, KPNA5, KRI1, KRT14, KRT16, KRT6A, KRT6B, KYNU, L3MBTL3, LAD1, LAMA3, LAMA5, LAMC1, LAMC2, LAMP3, LAP3, LARGE2, LARS2, LAYN, LBH, LCA5, LCA5L, LDLR, LDLRAD1, LDLRAD4, LDOC1, LEKR1, LEP, LGALS1, LGALSL, LHX6, LIAT1, LIPG, LIPT2, LMLN, LMNB2, LMNTD1, LNPK, LOC105371932, LOXL1, LOXL4, LPAR3, LPAR5, LPCAT1, LPIN3, LPXN, LRCH1, LRGUK, LRIG1, LRIG3, LRP2BP, LRRC10B, LRRC23, LRRC27, LRRC34, LRRC36, LRRC43, LRRC46, LRRC49, LRRC56, LRRC71, LRRC73, LRRC74B, LRRC8A, LRRC8E, LRRIQ1, LRRN1, LRTOMT, LRWD1, LTB4R, LTBP2, LXN, LY6D, LYAR, LYPD1, LYPD3, LYPD5, LYRM1, LYZ, LZTFL1, MAK, MALT1, MANEAL, MAP1A, MAP1B, MAP2K1, MAP3K19, MAP3K20, MAP4, MAP6, MAP7D1, MAP7D2, MAP9, MAPK10, MAPK15, MAPK6, MAPK8IP1, MAPRE3, MARCHF10, MARCHF3, MARK1, MARS2, MARVELD1, MAT2A, MAZ, MBNL2, MBOAT1, MCIDAS, MCM6, MCMBP, MCMDC2, MCOLN1, MCTS2, MCUR1, MDFI, MDH1B, ME1, MECOM, MED29, MELK, MEST, METTL25, MEX3A, MFAP2, MFAP3L, MFAP5, MFSD2A, MICAL2, MICALL1, MIER2, MIMS1, MIPEP, MKS1, MKX, MLF1, MLKL, MLLT11, MMD, MMP1, MMP12, MMP14, MMP2, MMP24, MMP7, MMP9, MN1, MNS1, MOGAT2, MOK, MORC4, MORN1, MORN2, MORN3, MORN5, MPHOSPH6, MPI, MPPED2, MPRIP, MPV17L, MRAP2, MRGBP, MRNIP, MROH9, MRPL14, MRPL33, MRPL44, MRPS22, MRPS7, MS4A8, MSL1, MSMB, MSMO1, MSN, MST1R, MT1A, MT1F, MT1X, MT2A, MTERF3, MTNR1A, MTRF1L, MTSS1, MUC13, MUC15, MUC16, MUC20, MUC5B, MVD, MVK, MX1, MXD1, MXRA5, MYB, MYC, MYEF2, MYH14, MYLIP, MYLK, MYO10, MYO1B, MYO5B, MZT1, NAAA, NAALADL2, NAB1, NABP1, NAGS, NALF2, NANOS1, NAT1, NATD1, NBEA, NBN, NCBP1, NCBP2L, NCCRP1, NCEH1, NCMAP, NCOA1, NCOA4, NCOA5, NDC1, NDE1, NDFIP2, NDUFB5, NDUFS4, NEDD9, NEIL3, NEK10, NEK11, NEK5, NEK8, NFATC2, NFATC4, NFIB, NFKB1, NIBAN2, NID1, NIPAL4, NKRF, NME5, NME7, NME9, NMI, NMNAT2, NOL9, NOP16, NOTCH1, NPHP1, NPL, NPTXR, NR2F1, NRARP, NRG1, NRG4, NRXN3, NSD2, NSDHL, NSUN7, NT5E, NTN1, NUAK1, NUDC, NUDT16, NUP58, NUP62CL, NWD1, NXPH4, NYNRIN, ODAD1, ODAD3, ODAD4, ODAPH, ODF2, OGFRL1, OLFM2, OLFM4, OLR1, OPTN, ORAI1, ORAI2, OSCP1, OSMR, OTUB2, OXSR1, OXTR, P2RY2, P2RY6, P3H2, P4HA2, P4HTM, PACRG, PACSIN3, PADI1, PAFAH1B3, PAG1, PAIP2B, PAK1IP1, PALM, PAMR1, PARD6B, PARK7, PAXIP1, PBLD, PC, PCBP4, PCDH19, PCDH7, PCDHB10, PCDHB12, PCDHB13, PCDHB14, PCDHB15, PCDHB16, PCDHB2, PCDHB3, PCDHB5, PCED1B, PCM1, PCSK1N, PCSK9, PCYT1B, PCYT2, PDE12, PDE7A, PDE7B, PDGFD, PDK3, PDLIM4, PDLIM7, PDPN, PDZK1IP1, PEAK1, PER1, PER2, PFKFB4, PFKP, PGF, PGLYRP4, PGM2L1, PHKA1, PHLDA1, PHLDA2, PHLDA3, PHLPP1, PHTF1, PIBF1, PIERCE1, PIGG, PIGR, PIH1D2, PIK3IP1, PIK3R3, PIM1, PIM3, PINX1, PIP, PITPNC1, PITX1, PKIB, PKIG, PKN1, PKP1, PKP2, PLA2G10, PLA2G7, PLAA, PLAAT2, PLAAT4, PLAGL1, PLAU, PLAUR, PLBD1, PLCB3, PLCB4, PLCD1, PLCE1, PLCH1, PLD6, PLEK2, PLEKHA6, PLEKHB1, PLEKHG2, PLEKHG7, PLEKHS1, PLIN2, PLK3, PLOD1, PLOD2, PLPPR3, PLRG1, PLXNA2, PLXNA3, PMS2, PNLIPRP3, PNMA1, PNPLA3, PNRC1, PODXL, POFUT4, POLD1, POLI, POLR1G, POLR3D, POLR3G, POPDC1, POPDC3, POR, PORCN, POU2AF3, PPARD, PPARGC1A, PPFIBP1, PPIL6, PPM1H, PPM1K, PPOX, PPP1R13L, PPP1R16B, PPP1R35, PPP1R36, PPP1R37, PPP1R9A, PPP2R2C, PPP4R1, PPP4R4, PPP6R1, PPRC1, PRAG1, PRDM1, PRELID1, PRKX, PROM1, PROS1, PRPF19, PRR11, PRR15, PRR29, PRR5L, PRRT3, PRSS22, PRSS27, PRTFDC1, PRXL2A, PSCA, PSENEN, PSIP1, PSMC4, PSMD14, PSTPIP2, PTAFR, PTGER2, PTGER4, PTGFR, PTGS1, PTGS2, PTHLH, PTK6, PTP4A1, PTPN12, PTPN6, PTPN9, PTPRE, PTPRS, PTRH2, PVR, PXDN, PYCARD, PZP, RAB15, RAB19, RAB26, RAB31, RAB36, RAB37, RAB38, RAB40B, RAB6B, RABGAP1L, RABL2A, RABL2B, RAC2, RAD23A, RALGAPA2, RALGPS1, RANGAP1, RAP1GDS1, RAPH1, RARB, RARRES1, RASA2, RASGEF1A, RASGEF1B, RB1, RBM38, RBM8A, RBMS2, RCC2, RDH11, REEP6, RETREG1, RFX2, RFX3, RGL1, RGS10, RGS19, RGS2, RGS20, RGS7BP, RHBDF2, RHOBTB2, RHOF, RHPN2, RIBC1, RIBC2, RIC3, RIIAD1, RILPL1, RIMS1, RIN1, RIPK4, RNASE1, RND2, RNF125, RNF14, RNF145, RNF225, RNF24, RNF32, ROPN1L, ROR1, RORC, ROS1, RP1, RPGR, RPGRIP1L, RPL23A, RPL28, RPS6KA3, RPUSD3, RRAD, RRAGD, RRP1B, RSL1D1, RSPH1, RSPH14, RSPH3, RSPH4A, RSPH9, RSRP1, RTKN, RTP4, RUNX3, RUSC1, RUVBL1, RUVBL2, S100A10, S100A12, S100A14, S100A16, S100A2, S100A8, S100A9, SACK1B, SACK1G, SACK1H, SALL4, SAMD10, SAMD12, SAMD15, SAMHD1, SANBR, SARAF, SARM1, SAXO2, SAXO4, SAXO6, SBNO2, SCCPDH, SCD, SCGB1A1, SCGB2A1, SCGB3A1, SDF2, SDR16C5, SEC11C, SEC14L2, SEC23A, SEH1L, SELENBP1, SELENOO, SEMA3F, SEMA5A, SEMA6A, SEMA6D, SENP8, SEPSECS, SERPINB1, SERPINB10, SERPINB11, SERPINB5, SERPINB9, SERPINF1, SERPINH1, SERTAD2, SERTAD4, SESN3, SETD6, SFMBT1, SFN, SFRP2, SFXN1, SFXN3, SGCB, SGTB, SH2D1B, SH3GLB2, SH3RF2, SHANK2, SHC1, SHLD2, SHROOM3, SIAH3, SIN3B, SIRT5, SIRT7, SIX4, SKA2, SKAP2, SLAMF7, SLC10A5, SLC12A7, SLC13A2, SLC15A2, SLC16A1, SLC16A14, SLC16A3, SLC1A1, SLC20A1, SLC22A4, SLC23A1, SLC25A28, SLC25A3, SLC25A4, SLC25A43, SLC26A6, SLC27A2, SLC29A1, SLC2A12, SLC2A4, SLC31A1, SLC33A1, SLC35A5, SLC35B4, SLC35F2, SLC37A2, SLC38A1, SLC38A5, SLC39A11, SLC40A1, SLC45A4, SLC4A11, SLC4A2, SLC51B, SLC5A5, SLC60A1, SLC66A3, SLC6A11, SLC6A14, SLC7A2, SLFN13, SLITRK6, SMAD9, SMAP2, SMC1A, SMIM14, SMIM19, SMIM31, SMIM5, SMKR1, SMOX, SMPD2, SMPD3, SMTN, SMYD2, SNAI2, SNCG, SNN, SNRPA, SNRPB, SNTA1, SNTN, SOBP, SORCS2, SORL1, SOWAHC, SOX15, SOX2, SOX7, SP100, SP6, SPA17, SPACA9, SPAG1, SPAG16, SPAG17, SPAG8, SPATA13, SPATA17, SPATA18, SPATA33, SPATA4, SPATA6, SPATA7, SPATS1, SPATS2, SPDEF, SPDL1, SPEF1, SPEF2, SPIN1, SPINT1, SPIRE2, SPMIP6, SPRED1, SPRR1A, SPRR1B, SPRR2D, SPRR2F, SPRY2, SPRY4, SPRYD3, SPRYD7, SPTSSA, SQLE, SQOR, SRD5A2, SRGAP3, SRM, SRP72, SRPK1, SRPX, SRXN1, SSBP4, SSH1, ST3GAL6, ST8SIA4, STAM, STAP1, STARD4, STARD5, STING1, STK26, STK33, STK36, STMND1, STOML2, STOML3, STOX1, STOX2, STPG1, STRBP, STRIP2, SULT2B1, SURF1, SUSD4, SUV39H2, SVOPL, SYBU, SYNE1, SYNE2, SYNPO2, SYT5, SYTL2, SYTL3, SYTL5, TAB3, TAF7, TAF9B, TAGLN, TALDO1, TBC1D2, TBC1D25, TBC1D30, TBC1D8, TBCK, TBX1, TBX6, TBXAS1, TCF7L2, TCIM, TCN1, TCN2, TCP11L2, TCTA, TCTN1, TCTN2, TEAD2, TEKT1, TEKT2, TEKT3, TEKT4, TENT5C, TEX26, TEX9, TF, TFEB, TFF3, TFG, TGFA, TGFB3, TGFBI, TGFBR3, TGFBR3L, TGM1, TGM2, TGM3, TGM5, THBD, THNSL1, THOC6, THOP1, THUMPD1, TICAM1, TICRR, TIGAR, TIGD4, TIGD5, TIMM22, TIMP4, TJP3, TKT, TLCD3A, TLL1, TLR1, TLR5, TM9SF1, TMBIM4, TMC5, TMCO5A, TMEM107, TMEM116, TMEM123, TMEM125, TMEM156, TMEM161A, TMEM17, TMEM190, TMEM201, TMEM231, TMEM254, TMEM255A, TMEM270, TMEM37, TMEM43, TMEM45A, TMEM63B, TMEM65, TMEM67, TMEM69, TMEM92, TMEM94, TMPRSS3, TMTC3, TNFRSF10A, TNFRSF10B, TNFRSF19, TNFRSF1A, TNFSF15, TNNT3, TNRC6C, TNS2, TNS4, TOGARAM1, TOGARAM2, TOMM40, TOMM40L, TOR1A, TOR3A, TOX3, TP53INP1, TP63, TP73, TPBG, TPPP3, TPX2, TRAF3IP2, TRAK2, TRANK1, TRERF1, TRIM2, TRIM47, TRIM56, TRIM61, TRIM65, TRIM7, TRMO, TRMT1L, TSGA10, TSLIG3A, TSLIG3C, TSLP, TSNAXIP1, TSPAN1, TSPAN19, TSPAN6, TSPOAP1, TSPYL4, TSR1, TTC12, TTC13, TTC16, TTC21A, TTC21B, TTC23L, TTC29, TTC5, TTC7B, TTLL1, TTLL10, TTLL12, TTLL7, TTLL9, TTYH2, TTYH3, TUB, TUBA1A, TUBA4A, TUBA4B, TUBB4B, TUBB6, TUBG1, TXLNB, TXNDC15, TXNDC17, TXNIP, TYMS, UBAC1, UBB, UBE2T, UBL3, UBN2, UBTD2, UBXN10, UBXN11, UCP2, UFC1, ULK4, UNC13B, UNC13D, UNC93B1, UPF1, UPP1, UQCRC1, USP11, USP14, USP2, USP27X, USP28, UTP3, UTP4, VAMP8, VASP, VAV1, VEGFA, VEPH1, VGLL3, VIPR1, VLDLR, VRK3, VSTM2L, VSTM5, VTCN1, VWA3B, WASHC4, WBP1L, WDCP, WDPCP, WDR17, WDR19, WDR31, WDR35, WDR38, WDR49, WDR53, WDR54, WDR5B, WDR74, WDR93, WEE1, WFDC5, WHRN, WIPF3, WNK2, WNT4, WNT7A, WWC1, XG, XPOT, XRRA1, YBX2, YPEL2, YWHAG, ZBBX, ZBED8, ZBTB2, ZBTB26, ZBTB7B, ZBTB7C, ZBTB8A, ZC2HC1A, ZC2HC1C, ZC3H12B, ZC3H6, ZC3HAV1L, ZCCHC2, ZDHHC1, ZDHHC18, ZDHHC6, ZFP36, ZFP36L2, ZFYVE9, ZKSCAN4, ZMYND10, ZMYND12, ZMYND19, ZMYND8, ZNF214, ZNF3, ZNF385A, ZNF396, ZNF397, ZNF429, ZNF432, ZNF440, ZNF454, ZNF503, ZNF554, ZNF596, ZNF599, ZNF610, ZNF618, ZNF648, ZNF691, ZNF71, ZNF750, ZNF813, ZNF888, ZP3, ZYX
